Paper: PMC11237807
Source: Rummagene, which extracts columns of genes from supplementary tables. Genes are given as human symbols even where the study used another organism, and not in the table's order.

Column: spectrum.00015-24.nxml-TABLE_1-I
Genes (5): TPO, TNFRSF8, CCL19, IGFBP6, IL17A
